Source: Rummagene, which extracts columns of genes from supplementary tables. Genes are given as human symbols even where the study used another organism, and not in the table's order.

Genes (5): SLC16A3 BSG AKR1B1 BLVRB PHGDH
Column: au4c00027_si_001.pdf-11-Unnamed_0; au4c00027_si_001.pdf-12-Unnamed_0

Genes (20): B2M NSUN2 COX7A2 OXSR1 SET UGDH H1-5 PHGDH CBX3 TARS1 ALDH2 AKR1C3 ANXA4 PTMS DDX11 SRI SUB1 HLA-A PDLIM1 SYNGR2
Column: au4c00027_si_001.pdf-11-Unnamed_2

Genes (11): TAGLN2 EML4 HYOU1 ANXA2 PLEC TXNRD1 S100A11 KYNU ANXA1 H1-0 SIPA1
Column: au4c00027_si_001.pdf-11-Unnamed_4

Genes (40): CD44 GDI2 SHROOM3 VIM HSD17B12 AHSA1 STMN1 PLOD1 LGALS7B COLGALT1 KIF5B DNM1L ACTN1 RECQL CRTAP RDH11 SLC1A5 HYOU1 BAG2 CARM1 FERMT2 MTHFD1 CRK SERPINH1 ITGB1 TMEM109 RRM1 FKBP4 FKBP2 TARS1 EPB41L2 PITPNA RAB18 NUMB MAX DLST EIF2S1 CLIC4 CALB2 GLO1
Column: au4c00027_si_001.pdf-13-Up_gene

Genes (40): CORO1B FAM3C MYO1B MDH2 CBX3 ESYT1 SERPINB1 RALB CHMP2A POR DHRS2 GSTP1 PYM1 ARF5 G6PD FSCN1 DBNL RAP2B S100A13 TES TRIM28 RNPEP ACAA1 H1-0 PPIA UPP1 FASN SPATS2L PDIA4 APRT CD47 FBRSL1 SLC25A10 CT45A10 HSPB1 CSTB CTTN ADK GLS SSBP1
Column: au4c00027_si_001.pdf-13-Down_gene

Genes (42): PRDX2 TKT MDH1 PTMA DDX47 IGF2BP3 DNMT1 MRPS28 NDUFB1 CAB39 DYNC1I2 IDH1 NIT2 UFM1 MYL6 FHOD1 DYNC1H1 CPNE3 GNAS HADHA NME1 ATP5F1D ECHS1 CIAPIN1 SHMT2 NDUFA13 GNB1 CCS AIP ARPC1B YWHAZ DBI TRIM25 PMVK CNP PTBP3 NPEPPS ATIC SND1 MT-CO2 GCLM BZW2
Column: au4c00027_si_001.pdf-14-DNM2

Genes (42): MVP ANXA1 ANXA11 NMT1 OPA1 SLC25A1 DPP3 MYL12A DIAPH1 LYN LGALS3 HSPBP1 ALDOA MYOF YWHAG HSP90AA1 ZYX FAM162A GPD2 DHFR DECR1 PPA1 CHMP1A ARL8B COX6C CTNND1 PTBP3 COTL1 GFM1 CNDP2 UBE2L3 RANBP1 STXBP2 JPT1 TUBB3 SLC25A13 ESYT2 OAT CNN2 PNPO CAPZA2 MYH9
Column: au4c00027_si_001.pdf-14-GTF2I

Genes (42): MYL12A OAT MYOF CNDP2 STXBP2 PNPO RANBP1 OPA1 SLC25A13 FASN ALDOA PPA1 DHFR HSP90AA1 DECR1 HSPBP1 DIAPH1 ZYX ESYT2 ANXA1 GFM1 ANXA11 CTNND1 UBE2L3 CNN2 MYH9 YWHAG DPP3 TUBB3 MVP LYN LGALS3 GPD2 GTF2I NMT1 CAPZA2 JPT1 COX6C CHMP1A SLC25A1 FAM162A COTL1
Column: au4c00027_si_001.pdf-15-ARL8B

Genes (37): BZW2 IGF2BP3 PMVK NIT2 HADHA YWHAZ DYNC1H1 CPNE3 FHOD1 TKT IDH1 DBI SND1 NPEPPS SHMT2 CNP DYNC1I2 MT-CO2 TRIM25 CAB39 UFM1 NDUFB1 MYL6 ARPC1B MDH1 CCS ATIC ECHS1 ATP5F1D MRPS28 GNB1 AIP NDUFA13 GNAS PRDX2 NME1 PTMA
Column: au4c00027_si_001.pdf-15-GCLM

Genes (38): FAM3C CT45A10 PPIA DBNL SPATS2L TRIM28 CSTB SERPINB1 PYM1 APRT SSBP1 CBX3 PDIA4 GSTP1 GLS FSCN1 DHRS2 G6PD H1-0 CORO1B CTTN CD47 HSPB1 CHMP2A ARF5 RAP2B RALB MYO1B POR ESYT1 MDH2 UPP1 ACAA1 SLC25A10 S100A13 RNPEP FBRSL1 TES
Column: au4c00027_si_001.pdf-16-ADK

Paper: PMC11134390
